Paper: PMC9954607
Source: Rummagene, which extracts columns of genes from supplementary tables. Genes are given as human symbols even where the study used another organism, and not in the table's order.

Column: cancers-15-01166.nxml--Symbol
Caption: on the calculated Xcorr score exhibiting an increased or decreased activity are reported in **Table 5**  List of the 10 most highly ranked proteases that predicted with increased or decreased activity. Xcorr score is a correlation score which represents the predicted protease activity based on the frequency and urinary abundance of potential protease target peptides in PCa; # CS—Number of cleavage sitesMMP20MMP25MMP3KLK5MMP2CAPN2TMPRSS7CASP1MMP12CAPN1CTSKMEP1AKLK4F2GZMAPLGCTSGHPNCMA1TPP1
Genes (20): TMPRSS7, GZMA, F2, TPP1, CMA1, MMP2, HPN, CTSG, MMP25, MEP1A, MMP20, KLK4, CAPN1, KLK5, MMP3, MMP12, CASP1, CTSK, CAPN2, PLG
